Paper: PMC12098310
Gene lists read by software from the paper's tables and supplementary files (Rummagene). Names were converted to human gene symbols, whatever the organism studied; row order is not kept.

Column: PRP2-13-e70114.nxml-TABLE_2-Gene_a
Genes (8): GNE NFASC SLCO1B1 CFD CYP2B6 AMACR GSTP1 PRB1

Column: PRP2-13-e70114.nxml-TABLE_4-Gene
Genes (7): CYP2B6 GNE NFASC SLCO1B1 AMACR PRB1 GSTP1
